Paper: PMC7982650 (part 24 of 45)
Source: Rummagene, which extracts columns of genes from supplementary tables. Genes are given as human symbols even where the study used another organism, and not in the table's order.

Column: Data_Sheet_2.xlsx-Table_S6-Unnamed_12
Caption: (Ishigaki et al., 2020). The details of the two GWAS data are provided in **Supplementary Table 1**  Click here for additional data file
Genes (2096): AAAS, AAGAB, AAK1, AAMP, AAR2, AASDH, AASDHPPT, ABHD5, ABI2, ABRACL, ABRAXAS2, ACAD8, ACAD9, ACAP1, ACAP2, ACBD6, ACIN1, ACLY, ACO2, ACOT7, ACOT8, ACP1, ACP5, ACSL5, ACTB, ACTG1, ACTL6A, ACTR10, ACTR3, ACTR6, ADAM12, ADAM19, ADAM8, ADAR, ADAT2, ADD3, ADGRE1, ADGRE5, ADK, ADNP, ADPGK, ADPRS, ADSL, ADTRP, AGAP2, AGFG1, AGO3, AHSP, AIMP1, AKAP13, AKAP5, AKIRIN2, AKNA, ALDOA, ALG1, ALOX5AP, AMD1, ANAPC10, ANAPC16, ANGEL2, ANKRA2, ANKRD11, ANKRD12, ANKRD28, ANKRD36B, ANKRD40, ANKRD44, ANKRD55, ANKS1B, ANO9, ANTKMT, ANXA6, AP1G1, AP1M1, AP1S1, AP3B1, AP3S1, APBB1IP, APH1A, API5, APOBEC3C, APOBEC3D, APOBEC3G, APOBEC3H, APRT, ARAP2, ARCN1, ARF3, ARF6, ARFGAP3, ARFIP2, ARFRP1, ARG2, ARHGAP1, ARHGAP15, ARHGAP25, ARHGAP30, ARHGAP45, ARHGAP5, ARHGAP9, ARHGDIA, ARHGDIB, ARHGEF1, ARHGEF3, ARID4B, ARID5A, ARID5B, ARL14EP, ARL16, ARL2BP, ARL3, ARL4A, ARL4C, ARL6IP1, ARL6IP5, ARL6IP6, ARMC10, ARNT, ARPC1B, ARPC2, ARPC3, ARPC4, ARPC5L, ARPP19, ARSA, ASB2, ASB8, ASH2L, ATAD3A, ATF7, ATG3, ATG4B, ATIC, ATL3, ATP1A1, ATP1A3, ATP1A4, ATP2B1, ATP2C1, ATP5F1E, ATP5MC2, ATP5MG, ATP6V0E1, ATP6V1G1, ATRAID, ATXN2, ATXN7L3B, AUP1, AZI2, B2M, B3GALT2, B3GAT1, B3GAT3, BABAM1, BACC1, BANF1, BARD1, BARX2, BATF, BAX, BAZ1B, BBIP1, BBLN, BCAS2, BCL11B, BCL2, BCL7C, BCS1L, BECN1, BET1L, BFAR, BFSP2, BICDL1, BIN1, BIN2, BIRC2, BIRC3, BIRC6, BLCAP, BLM, BLOC1S2, BLOC1S4, BNIP2, BPGM, BPNT1, BRD9, BRK1, BROX, BRWD1, BSG, BTBD7, BTF3, BTF3L4, BTG1, BTG3, BTLA, BTN3A2, BUB3, BZW1, C11orf21, C11orf58, C15orf40, C15orf61, C16orf54, C17orf75, C1D, C1QBP, C1orf174, C1orf52, C21orf91, C22orf39, C2orf68, C5orf15, C8orf76, CACYBP, CADM1, CALM1, CALM2, CALM3, CAMK4, CAMLG, CAND1, CAP1, CAPZA1, CAPZB, CARD11, CARD16, CARMIL2, CASC3, CASP1, CASP4, CASP8, CBFA2T2, CBFB, CBLB, CBX6, CBX8, CC2D1A, CCDC107, CCDC117, CCDC12, CCDC124, CCDC126, CCDC137, CCDC141, CCDC167, CCDC186, CCDC25, CCDC28B, CCDC69, CCDC71, CCDC86, CCDC88C, CCL20, CCL22, CCL5, CCND2, CCND3, CCNDBP1, CCNG2, CCNH, CCNI, CCNI2, CCNL2, CCR4, CCR5, CCR6, CCR8, CCSER2, CCT2, CCT4, CD177, CD2, CD226, CD247, CD27, CD274, CD28, CD37, CD3D, CD3E, CD3G, CD4, CD44, CD48, CD5, CD52, CD53, CD58, CD6, CD69, CD7, CD70, CD79A, CD79B, CD80, CD82, CD83, CD96, CDC23, CDC42, CDC42SE2, CDK12, CDK5, CDK5RAP3, CDKL2, CDKN1B, CDS2, CDV3, CEACAM21, CEBPZOS, CELF2, CENPC, CENPK, CENPM, CEP135, CEP55, CEP63, CES4A, CFAP20, CFAP298, CFL1, CFLAR, CGA, CGGBP1, CHCHD1, CHCHD2, CHCHD3, CHD1, CHD3, CHLSN, CHMP4A, CHMP4B, CHMP5, CHMP6, CHN1, CHORDC1, CHRNA6, CHST11, CIAO1, CIAPIN1, CIB1, CINP, CIRBP, CKAP2, CKLF, CKS2, CLEC2D, CLIC1, CLK1, CLN3, CLN5, CLNK, CLPX, CLTB, CMAS, CMPK1, CMTM3, CMTM7, CNBP, CNOT1, CNOT3, CNOT6L, COA1, COA7, COA8, COG2, COIL, COL9A2, COMMD10, COMMD2, COMMD6, COMTD1, COPB2, COPE, COPG1, COPS4, COQ10B, COQ4, COQ5, COQ6, CORO1A, CORO1B, COTL1, COX11, COX14, COX8A, CPA5, CPSF2, CPTP, CRADD, CREBBP, CRELD1, CREM, CRIP1, CRLF3, CRYZL1, CSNK1D, CST7, CTBP1, CTBS, CTDNEP1, CTDSP1, CTDSP2, CTLA4, CTNNAL1, CTNNBL1, CTPS1, CTSC, CTSW, CTU2, CUL5, CUL9, CWC15, CWC25, CXCR4, CXCR6, CYB561D2, CYBA, CYCS, CYFIP2, CYLD, CYREN, CYRIB, CYTH2, CYTIP, DAP3, DAPP1, DAZAP1, DAZAP2, DBF4, DBT, DCAF11, DCAF13, DCAF7, DCAF8, DCP1B, DCPS, DCTD, DCTN1, DCTN2, DCTN6, DCUN1D1, DDB1, DDB2, DDHD1, DDIT4, DDX24, DDX41, DDX49, DDX5, DDX52, DDX55, DDX56, DDX6, DEDD, DEF6, DEMA1, DENND1C, DENND2D, DENR, DERL1, DGKA, DGKI, DGUOK, DHDDS, DHRS12, DHRS13, DHX15, DHX16, DHX30, DHX9, DIP2B, DIS3L2, DLAT, DLD, DLG1, DLGAP1, DLGAP4, DLST, DMAC2, DMAC2L, DMAP1, DMXL1, DNAJA1, DNAJA2, DNAJB1, DNAJB6, DNAJC1, DNAJC15, DNAJC17, DNAJC2, DNAJC3, DNAJC9, DNASE2, DOCK10, DOCK2, DOCK8, DOK2, DPAGT1, DPH2, DPH3, DPP4, DPP9, DRG1, DTHD1, DTNBP1, DUSP10, DUSP11, DUSP16, DUSP2, DUSP22, DUSP4, DUT, DYNC1LI1, DYRK2, DYRK4, E2F2, E2F3, EBI3, ECHDC1, EDARADD, EDEM2, EED, EEF1A1, EEF1D, EEF1E1, EEF1G, EEF2, EEIG1, EFTUD2, EGLN2, EIF1, EIF2AK1, EIF2B1, EIF2B2, EIF2B5, EIF2D, EIF3J, EIF4A2, EIF4B, EIF4E2, EIF4E3, EIF4G2, EIF5, ELAPOR1, ELAVL1, ELF1, ELF2, ELP5, ELP6, EMB, EMC10, EMC8, EMC9, EMG1, EML2, EMP3, ENO1, ENOPH1, ENTPD1, ENTPD6, EPB42, EPC1, EPHX2, EPS8L2, EPSTI1, ERCC1, ERCC2, ERG28, ERH, ERI1, ERLEC1, ERO1B, ERP44, ESF1, ESYT2, ETFDH, ETS1, ETV7, EVI2A, EVI2B, EVL, EXOC5, EXOC7, EXOSC7, EZR, FAAP20, FAF2, FAIM2, FAM110A, FAM120AOS, FAM120B, FAM124B, FAM184B, FAM204A, FAM32A, FAM50B, FAM53B, FANCF, FANK1, FARS2, FARSA, FAS, FASTK, FASTKD2, FAU, FBLN7, FBXL15, FBXL5, FBXO25, FBXO28, FBXO7, FBXO8, FBXW2, FCF1, FCMR, FCRL3, FDFT1, FDX2, FDXR, FECH, FEM1C, FERMT3, FGD3, FGFR1OP2, FHIP1B, FKBP1A, FKBP1B, FKBP3, FLCN, FLT3LG, FLVCR1, FMNL1, FN3KRP, FNBP1, FNDC3A, FNIP1, FOXN2, FSAF1, FTSJ3, FUT8, FXR1, FXYD5, FYB1, FYN, FYRD1, FYTTD1, G3BP2, GABPB1, GALM, GAPDH, GAPVD1, GAR1, GART, GATA3, GBP2, GBP4, GBP5, GCA, GCC2, GCDH, GCFC2, GCH1, GCNT1, GDI2, GEM, GEMIN7, GFI1, GFM1, GFPT1, GGNBP2, GGPS1, GID8, GLCCI1, GLIPR1, GLIPR2, GLOD4, GLRX, GLYR1, GMFB, GMFG, GMIP, GMNN, GMPR2, GMPS, GNA13, GNA15, GNB5, GNG2, GNG8, GNL2, GNLY, GNPDA1, GOLGA4, GOLGA5, GOLGA8A, GON7, GORASP2, GOSR1, GOSR2, GPAT3, GPAT4, GPATCH2, GPATCH2L, GPBP1, GPHN, GPHRA, GPI, GPN2, GPR132, GPR146, GPR171, GPR183, GPR19, GPR68, GPRIN3, GPSM3, GRAP2, GRB2, GRPEL1, GRWD1, GSK3A, GSS, GTF2B, GTF2F2, GTF2H2, GTF3C5, GTF3C6, GTPBP4, GYPC, GZMA, GZMM, H1-3, H2AZ1, H3-3B, H3-5, H4C3, HACD1, HACD2, HACD4, HACL1, HADHB, HAPLN3, HAPSTR1, HAUS3, HAVCR2, HBP1, HCLS1, HCST, HDHD2, HECTD1, HELB, HEMK1, HERC4, HERPUD1, HERPUD2, HIBCH, HK1, HLA-A, HLA-B, HLA-C, HLA-E, HLA-F, HM13, HMGB1, HMGB2, HNRNPA1, HNRNPA1L2, HNRNPA2B1, HNRNPA3, HNRNPC, HNRNPD, HNRNPDL, HNRNPK, HNRNPLL, HOXB2, HPF1, HPGD, HS3ST3B1, HSD17B7, HSP90AA1, HSPA14, HSPA1B, HSPA8, HSPBP1, HSPH1, HTATIP2, IARS1, ICA1, ICAM2, ICAM3, ICE1, ICOS, ID2, IDH3A, IDH3B, IDNK, IFI16, IFI27L2, IFITM1, IFITM2, IFNG, IFT38, IGF2R, IGFLR1, IKBIP, IKBKE, IKZF1, IKZF2, IKZF3, IKZF4, IL10RA, IL12RB1, IL12RB2, IL16, IL18R1, IL18RAP, IL1R2, IL21, IL21R, IL23A, IL23R, IL26, IL27RA, IL2RA, IL2RB, IL32, IL33R, IL4R, IL7R, ILKAP, IMP4, IMPA1, ING2, ING3, ING4, INO80E, INPP4B, INPP5D, INTS10, INTS11, INTS6, INTS8, IP6K2, IPCEF1, IQGAP1, IRF4, IRF7, IRF9, ISG15, ISG20, ITCH, ITGA4, ITGAE, ITGAL, ITGB2, ITGB3BP, ITGB7, ITK, ITM2C, ITPA, ITPRIPL1, IZUMO4, JADE1, JAK1, JAK3, JAKMIP1, JAML, JKAMP, JMJD6, JOSD2, JPT1, JUNB, KAT2B, KATNBL1, KCNAB2, KCNK12, KCNN4, KEAP1, KHDC4, KIAA1191, KIDINS220, KIF1B, KIF20B, KIF2A, KIR2DL4, KLHL24, KLHL9, KLK1, KLRB1, KMT2C, KMT2E, KPNA1, KPNA2, KPNA6, KPNB1, KXD1, LAG3, LAIR2, LAMTOR1, LAMTOR3, LAPTM5, LARP7, LARS1, LAT, LAX1, LAYN, LBH, LBR, LCK, LCP1, LCP2, LDHA, LDHB, LEF1, LENG1, LEPROTL1, LETMD1, LFNG, LGALS1, LGALS8, LGALS9B, LIMD2, LINS1, LIX1L, LMAN1, LMAN2L, LMF2, LMNB1, LMOD3, LNPK, LONP2, LPAR2, LPIN2, LPXN, LRPAP1, LRRC23, LRRC41, LRRC47, LRRC61, LRRFIP2, LRWD1, LSM12, LSM8, LSP1, LTA, LTA4H, LTB, LTV1, LUC7L3, LY6E, LY75, LYPLA2, LYRM1, LYRM7, LYSMD3, LYST, MAD1L1, MAD2L1BP, MAEA, MAF, MAL, MALT1, MAN1A2, MAN1B1, MAP1LC3A, MAP2K1, MAP3K2, MAP4K1, MAPK13, MAPT, MAST4, MAVS, MAZ, MBIP, MBOAT7, MBP, MBTPS1, MCCC1, MCF2L2, MCM7, MCUB, MDFIC, MDH1, MDM2, MDM4, MECR, MED1, MED11, MED19, MED29, MED30, MED4, MED7, MED8, MEI1, MESD, METTL13, METTL2A, METTL5, METTL8, METTL9, MFF, MFHAS1, MFNG, MFSD11, MFSD6, MGAT2, MIA2, MIA3, MICU2, MIEF1, MIGA1, MINPP1, MKLN1, MKNK1, MKNK2, MLLT10, MLLT3, MLST8, MMP24OS, MNAT1, MOB4, MORF4L1, MOSPD3, MPDU1, MPG, MPZL3, MRFAP1, MRFAP1L1, MRGBP, MRNIP, MRPL10, MRPL11, MRPL16, MRPL21, MRPL22, MRPL28, MRPL3, MRPL32, MRPL39, MRPL49, MRPL50, MRPL51, MRPL52, MRPL57, MRPL9, MRPS17, MRPS18A, MRPS18C, MRPS22, MRPS27, MRPS30, MRPS6, MRPS7, MRPS9, MRTO4, MSI2, MTA3, MTERF3, MTERF4, MTHFD2, MTLN, MTREX, MTRFR, MUL1, MUS81, MVD, MYG1, MYL12A, MYL12B, MYL6, MYL6B, MYO1G, MZB1, N4BP2L2, NAA25, NAA35, NAA38, NAA60, NABP1, NABP2, NAGA, NAMPT, NAP1L1, NAP1L4, NAPA, NARF, NARS2, NAT9, NBEAL1, NBR1, NCALD, NCAPH, NCF4, NCK2, NCKAP1L, NCOA6, NCR3, NDC1, NDC80, NDFIP1, NDFIP2, NDUFA13, NDUFA7, NDUFAF1, NDUFAF3, NDUFB8, NDUFS5, NDUFS8, NDUFV1, NDUFV2, NFKB2, NFX1, NFYB, NIBAN1, NICOL1, NIFK, NINJ1, NIPA2, NIPBL, NLRC3, NMD3, NME3, NMI, NMRAL1, NOAZFP, NOC3L, NOC4L, NOL10, NOL11, NOP16, NOP58, NOP9, NPM1, NPM3, NPRL2, NR2C2AP, NR3C1, NRAS, NSFL1C, NSG1, NSMCE1, NSMCE3, NSUN2, NT5C, NT5C3A, NTMT1, NTNG2, NTRK1, NTSR1, NUB1, NUBP2, NUCLEOLIN, NUDCD3, NUDT16L1, NUDT2, NUDT22, NUFIP1, NUMB, NUP42, NUSAP1, NXF1, OAZ1, OCIAD1, ODAPH, ODF2L, OGA, OGG1, OLA1, OLFM2, OPA1, OPRM1, OPTN, ORMDL2, ORMDL3, OSBPL2, OSGEP, OST4, OSTF1, OSTM1, OTUD4, OXA1L, OXCT1, OXNAD1, P2RX5, PAAF1, PABIR1, PAFAH1B2, PAIP2, PAPOLA, PARK7, PARL, PARP15, PARP8, PARVG, PATJ, PATL2, PBRM1, PBX4, PBXIP1, PCBP4, PCED1A, PCED1B, PCGF1, PCGF5, PCMTD1, PCMTD2, PCSK7, PCYOX1L, PDCD1, PDCD10, PDCD4, PDCD6IP, PDCL3, PDE4A, PDE4B, PDE4D, PDE7A, PDHX, PDSS1, PDZD8, PECR, PEF1, PET100, PEX11B, PEX16, PEX26, PEX39, PFDN1, PFDN5, PFKL, PFKP, PFN1, PGAM1, PHACTR2, PHF19, PHKB, PHLDA1, PHTF2, PIGBOS1, PIGH, PIGT, PIK3CA, PIK3CB, PIK3CG, PIK3IP1, PIM1, PIP4K2A, PIP5K1A, PITPNM1, PKM, PLEKHA5, PLIN3, PMAIP1, PMCH, PMM1, PMPCA, PMVK, PNKP, PNO1, POLB, POLE4, POLK, POLR1C, POLR1H, POLR2J3, POLRMT, POM121C, POMGNT1, POP5, POP7, POU2F1, POU2F2, PPCDC, PPDPF, PPHLN1, PPIH, PPIL3, PPIP5K2, PPM1A, PPM1K, PPME1, PPP1CA, PPP1CB, PPP1CC, PPP1R10, PPP1R11, PPP1R16B, PPP1R18, PPP1R2, PPP2R2B, PPP2R5C, PPP2R5E, PPP3CC, PPP5C, PPP6R3, PPTC7, PRCC, PRDM1, PRDM2, PRDX2, PRF1, PRKAA1, PRKAG1, PRKAG2, PRKCH, PRKCI, PRKCQ, PRKCZ, PRKD3, PRKRIP1, PRMT9, PRNP, PRPF19, PRPF38B, PRPF4, PRPF6, PRR13, PRR3, PRR7, PSENEN, PSMA1, PSMA2, PSMB1, PSMB10, PSMB3, PSMB7, PSMB8, PSMB9, PSMD1, PSMD11, PSMD12, PSMD8, PSME1, PSME2, PSME3IP1, PSMF1, PSTPIP1, PTAR1, PTBP1, PTDSS1, PTGER4, PTK2B, PTMA, PTP4A2, PTP4A3, PTPA, PTPMT1, PTPN1, PTPN22, PTPN4, PTPN7, PTPRC, PTPRCAP, PTPRN2, PTRHD1, PTTG1, PTTG2, PUS7L, PVALB, PWWP2A, PXN, PYHIN1, PYM1, PYROXD1, QPCT, QRICH1, QRSL1, RAB10, RAB14, RAB1A, RAB21, RAB22A, RAB27A, RAB29, RAB30, RAB3GAP2, RAB3IP, RAB4B, RAB5A, RAB8B, RABEP1, RABGAP1L, RABL3, RAC2, RACK1, RAD1, RAD17, RAD50, RALA, RAN, RANBP2, RAP1A, RAP1B, RARA, RARS2, RASAL3, RASGRP1, RASSF1, RASSF5, RBM12, RBM17, RBM28, RBM38, RBM39, RBM8A, RBMXL1, RBPJ, RCAN3, RCN2, RCOR3, RCSD1, RDH11, REC8, REEP5, REL, RELA, RETREG3, REX1BD, RFC1, RFT1, RFTN1, RFXANK, RGCC, RGL4, RGPD3, RGS1, RGS10, RHBDD2, RHOF, RHOG, RHOH, RIC3, RILPL2, RIOK1, RIOK3, RIPK2, RIPK3, RIPOR2, RMDN3, RNASEH1, RNF103, RNF11, RNF125, RNF126, RNF141, RNF145, RNF167, RNF181, RNF19A, RNF20, RNF213, RNF8, RNFT1, RNPS1, RO60, RORA, RPE, RPL10A, RPL11, RPL12, RPL13, RPL13A, RPL14, RPL15, RPL17, RPL18, RPL18A, RPL21, RPL23A, RPL24, RPL26, RPL27A, RPL28, RPL29, RPL3, RPL31, RPL32, RPL34, RPL35, RPL35A, RPL36, RPL36AL, RPL4, RPL41, RPL5, RPL6, RPL9, RPLP0, RPLP1, RPLP2, RPN2, RPP25L, RPP38, RPRD1B, RPRD2, RPS10, RPS11, RPS13, RPS14, RPS15, RPS15A, RPS16, RPS17, RPS19, RPS19BP1, RPS2, RPS21, RPS24, RPS25, RPS26, RPS27, RPS27A, RPS27L, RPS28, RPS29, RPS3, RPS3A, RPS6, RPS6KA5, RPS7, RPS8, RPS9, RPSA, RPUSD3, RRAGC, RRAS2, RRN3, RRP1, RRP9, RRS1, RSBN1, RSL1D1, RSL24D1, RSPRY1, RSRC1, RSRC2, RSRP1, RSU1, RTCB, RTF1, RTF2, RTKN2, RUNX3, RUVBL2, RWDD4, RYR1, S100A10, S100A11, S100A4, S100A5, S100A6, S1PR4, SACK1D, SAMD3, SAMD9, SAMM50, SAMSN1, SAP18, SAR1B, SARAF, SART1, SC5D, SCO2, SDAD1, SDF2, SDF4, SEC13, SEC23A, SEC23IP, SEC24A, SEC24C, SECISBP2L, SELENOK, SELENOT, SELL, SELPLG, SEMA4D, SEMA4G, SENP5, SEPHS1, SERBP1, SERGEF, SERINC1, SERINC5, SERPINB1, SERPINB9, SERPINE2, SERTAD1, SETD7, SF1, SF3A1, SF3B2, SF3B4, SF3B6, SFMBT1, SFPQ, SFSWAP, SFT2D1, SGPP2, SGTA, SGTB, SH2D2A, SH3BGRL3, SH3BP1, SHFL, SHISA5, SHPRH, SIGIRR, SIRAL1, SIRPG, SIRT2, SIT1, SKAP1, SKIC2, SKIC8, SKP1, SLA, SLA2, SLAMF1, SLAMF6, SLC11A2, SLC16A3, SLC20A1, SLC20A2, SLC25A11, SLC25A12, SLC25A32, SLC2A3, SLC30A7, SLC30A9, SLC35A1, SLC35D1, SLC35F2, SLC35H1, SLC38A1, SLC39A6, SLC3A2, SLC41A2, SLC41A3, SLC4A2, SLC52A2, SLC5A3, SLC6A6, SLC71A1, SLC7A5, SLC7A6, SLCO4A1, SLFN12L, SLFN5, SMAGP, SMARCA4, SMARCB1, SMARCC1, SMC4, SMC6, SMCHD1, SMDT1, SMIM15, SMIM29, SMIM8, SMPD3, SNAPC2, SNAPIN, SND1, SNRNP25, SNRNP70, SNRPB, SNRPD2, SNRPG, SNRPN, SNU13, SNX2, SNX20, SNX9, SOCS1, SON, SORL1, SP100, SP140, SPAG16, SPATS2L, SPCS1, SPCS3, SPHK2, SPN, SPNS3, SPOCK2, SPOP, SPOUT1, SPTAN1, SRA1, SREK1, SRFBP1, SRGN, SRI, SRP14, SRP54, SRP68, SRP72, SRPK1, SRPRA, SRRD, SRSF1, SRSF5, SRSF7, SSBP1, SSRP1, SSU72, ST3GAL1, ST8SIA4, STAM, STAM2, STAMBP, STAMBPL1, STARD3, STARD4, STAT3, STAT4, STAT5A, STAU1, STING1, STIP1, STK16, STK17A, STK17B, STK38, STK4, STMP1, STN1, STT3B, STX10, STX11, STX17, STYX, STYXL1, SUB1, SUCLA2, SUGP2, SUMF2, SUMO1, SUMO2, SUMO4, SUOX, SUPT20H, SUPT6H, SYMPK, SYNCRIP, SYNE2, SYNGR3, SYNJ2BP, SYS1, SYTL3, TACC3, TAF12, TAF15, TAGAP, TAGLN2, TANK, TAP1, TARBP2, TARS1, TARS2, TAX1BP1, TBC1D10C, TBC1D20, TBC1D22A, TBC1D23, TBC1D4, TBL1XR1, TBL3, TBX21, TCAF2, TCERG1, TCHP, TCOF1, TCTA, TDP1, TELO2, TENT2, TENT5C, TERF1, TERF2IP, TESPA1, TEX264, TEX30, TFAM, THADA, THAP11, THAP4, THAP5, THAP7, THEMIS, THOC6, THOC7, THUMPD3, TIAM1, TIGIT, TIMM10B, TIMM17A, TIMM23, TIMM50, TKFC, TLK1, TM2D1, TM2D3, TM9SF4, TMA7, TMBIM4, TMC6, TMC8, TMEM101, TMEM106C, TMEM120A, TMEM120B, TMEM126A, TMEM126B, TMEM128, TMEM134, TMEM154, TMEM156, TMEM161A, TMEM179B, TMEM183A, TMEM209, TMEM218, TMEM222, TMEM230, TMEM243, TMEM245, TMEM258, TMEM33, TMEM39A, TMEM41A, TMEM41B, TMEM50A, TMEM63A, TMEM86B, TMF1, TMPRSS11E, TMPRSS6, TMSB10, TMUB2, TNFAIP3, TNFAIP8, TNFRSF13B, TNFRSF18, TNFRSF1B, TNFRSF25, TNFRSF4, TNFRSF8, TNFRSF9, TNFSF10, TNFSF8, TNIK, TNIP3, TNPO1, TNRC6A, TNS4, TOB1, TOM1, TOMM5, TOP1, TOP2B, TOR1A, TOR1AIP2, TOR1B, TOX, TP53I13, TP53RK, TPGS2, TPI1, TPM3, TPRKB, TRAF1, TRAF3, TRAF3IP3, TRAPPC1, TRAPPC13, TRAPPC2L, TRAPPC3, TRAT1, TRIM22, TRIM26, TRIM33, TRIM41, TRIM59, TRMT10A, TRMT10C, TRMT11, TRMT112, TRMT2A, TRPC4AP, TSHZ2, TSLIG1, TSN, TSNAX, TSPAN14, TSPAN31, TSPAN32, TSPAN5, TTC1, TTC17, TTC19, TTC32, TTC9C, TTF2, TTN, TUBA1A, TUBA3D, TUBA4A, TUBD1, TUBGCP2, TULP4, TXLNA, TXN2, TXNDC12, TXNL1, TYSND1, TYW1, TYW3, U2SURP, UBA5, UBAP2L, UBASH3A, UBASH3B, UBB, UBC, UBE2B, UBE2D1, UBE2D2, UBE2D3, UBE2E1, UBE2G2, UBE2H, UBE2I, UBE2J2, UBE2L6, UBE2N, UBE2Z, UBE3A, UBE3C, UBL3, UBL5, UBQLN1, UBR2, UBTF, UBXN1, UCHL3, UCHL5, UCKL1, UCP2, UFL1, UFM1, UGP2, UMPS, UNC119, UNC13D, UNC45A, UNG, UPF3A, UQCC1, UQCC4, UQCR11, USE1, USF3, USP14, USP15, USP16, USP3, USP36, USP37, USP39, USP47, USP8, UTP11, UTP15, UTP23, UTP6, UTS2, UXS1, VAMP2, VAMP8, VAPB, VAV1, VAV3, VCPIP1, VCPKMT, VDAC2, VDR, VPS11, VPS29, VPS36, VPS37A, VPS37B, VPS41, VPS4A, VPS51, VTA1, VTI1B, WAC, WASF2, WASHC1, WASHC2C, WBP2, WDFY1, WDR18, WDR3, WDR43, WDR59, WDR6, WDR75, WDR77, WDR83OS, WHRN, WIPF1, WIPF2, WIPI2, WNT10A, WRAP73, WTAP, XPC, XPO1, XPO5, XRCC5, XRCC6, XRN2, XTBD1, YARS1, YDJC, YIPF1, YIPF2, YIPF4, YJU2B, YKT6, YME1L1, YPEL5, YTHDC2, YTHDF2, YWHAB, YWHAQ, YWHAZ, YY1AP1, ZAP70, ZBED2, ZBED6, ZBP1, ZBTB1, ZBTB32, ZBTB38, ZC3H12A, ZC3H12D, ZC3H7A, ZC3HAV1, ZC3HC1, ZCCHC17, ZDBF2, ZEB1, ZFAND6, ZFP36, ZFP36L2, ZFP41, ZFR, ZFYVE28, ZG16B, ZHX2, ZMAT3, ZNF101, ZNF106, ZNF146, ZNF148, ZNF267, ZNF280D, ZNF281, ZNF292, ZNF331, ZNF33A, ZNF350, ZNF394, ZNF430, ZNF518A, ZNF524, ZNF576, ZNF581, ZNF770, ZNF80, ZNF831, ZNF880, ZNF91, ZNRD2, ZPBP2, ZSCAN2, ZSCAN9, ZZZ3
